Paper: PMC12259754
Gene lists read by software from the paper's tables and supplementary files (Rummagene). Names were converted to human gene symbols, whatever the organism studied; row order is not kept.

Column: 12094_2025_3857_MOESM2_ESM.docx-0-Protein_ID
Genes (11): RBM28, H2AZ1, CASP14, SERPINB3, RPS26, HNRNPH1, DSC1, RAB7A, FABP5, SSR1, PKP2
